Paper: PMC6240585
Gene lists read by software from the paper's tables and supplementary files (Rummagene). Names were converted to human gene symbols, whatever the organism studied; row order is not kept.

Column: fgene-09-00525.nxml--Gene
Caption: inherited tumor syndromes are present, such as Li-Fraumeni syndrome, Turcot syndrome and neurofibromatosis type **1**  Summary of the genetic susceptibility loci identified by GWAS in EuropeansTERTCCDC26CDKN2A/BPHLDB1RTEL1TP53Near TERCVTI1AZBTB16IntergenicPOLR3BETFAJAK1MDM4AKT3Near IDH1LRIG1OBFC1MAML2AKAP6Near MPGLMF1HEATR3SLC16A8EGFRRFX4
Genes (20): AKAP6 AKT3 EGFR ETFA HEATR3 JAK1 LMF1 LRIG1 MAML2 MDM4 PHLDB1 POLR3B RFX4 RTEL1 SLC16A8 STN1 TERT TP53 VTI1A ZBTB16
